Paper: PMC5727137
Gene lists read by software from the paper's tables and supplementary files (Rummagene). Names were converted to human gene symbols, whatever the organism studied; row order is not kept.

Column: 41467_2017_2253_MOESM2_ESM.xlsx-Sheet1-Gene_Name
Caption: PJ34 (a PARP inhibitor) were added to the lysis buffer. Tryptic digest and subsequent Af**1**  Supplementary Data 1
Genes (36): AVPI1, CIRBP, DIMT1, FEN1, GALNT2, H2BC17, H3-4, HDGF, HMGA1, HMGN1, HNRNPA0, HNRNPA1, HNRNPA3, HNRNPU, KHDRBS1, LIG3, LMNA, MYDGF, NOL7, P4HB, PARP1, PDIA3, POLDIP3, POP1, PPHLN1, RBMX, RFC1, RPS3A, SPTY2D1, SSR4, TAF15, TMED10, TMEM109, TOP2A, TRIP12, YY1
